Paper: PMC9326175
Source: Rummagene, which extracts columns of genes from supplementary tables. Genes are given as human symbols even where the study used another organism, and not in the table's order.

Column: fphys-13-913369.nxml--Gene_Symbol
Caption: cross-identified with currently known biological clock genes and identified five differentially expressed clock genes (**Table 2**)  Clock genes obtained after crossoverPER1PER2CRY2NR1D1NPAS2
Genes (5): NR1D1, PER2, NPAS2, CRY2, PER1
